Paper: PMC10544916
Gene lists read by software from the paper's tables and supplementary files (Rummagene). Names were converted to human gene symbols, whatever the organism studied; row order is not kept.

Column: fphar-14-1274088.nxml--Target
Caption: brief description of each agent is provided below and key characteristics are listed in **Table 1**  FDA/EMA approved ADCs in clinical oncology. e early; m metastatic; AML acute myeloid leukemia; HL Hodgkin lymphoma; sALCL systemic Anaplastic Large Cell Lymphoma; B-cell prec. L B-cell precursor leukemia; DLBCL diffuse large B-cell lymphoma; MM multiple myeloma; HCL hairy cell leukemia; BC breast cancer; UC urothelial cancer; NSCLC non-small-cell lung cancer; GC gastric cancer; GOJ gastro-oesophageal junction cancer; TNBC triple negative breast cancer; CC cervical cancer; OC ovarian cancer; HNSCC Head and neck squamous cell carcinoma. The detailed description of the treatment for each disease is described in the text. *: withdraw from market in 2022. **: Aidixi® and Akalux® have not received FDA/EMA approval yet but Akalux® is approved by PMDA (Pharmaceuticals and Medical Devices Agency of Japan) and Aidixi® by NMPA (National Medical Products Administration of China)CD33CD30CD22CD79bBCMACD19PE38HER2NECTIN4TROP2TFFRαEGFR
Genes (10): CD19, CD22, CD33, EGFR, ERBB2, NECTIN4, TACSTD2, TF, TNFRSF17, TNFRSF8
